Paper: PMC11699042 (part 2 of 3)
Source: Rummagene, which extracts columns of genes from supplementary tables. Genes are given as human symbols even where the study used another organism, and not in the table's order.

Column: 41467_2024_55340_MOESM5_ESM.xlsx-SK-ES-1-promoter
Genes (1064): PLEKHG1, SFXN5, CES4A, HTR1E, ZNF623, LMX1B, POLDIP2, NOVA1, IWS1, SIX3, ADAMTSL2, ZNF304, CACNA2D3, ZHX2, CORO2B, JADE2, KSR1, TUBGCP5, ST6GAL2, PLAG1, NRCAM, CDH5, PCED1A, PCDHGC4, ABHD15, GALNT17, ACVRL1, ZNF233, TBX6, PTTG1IP, CELF4, ERLIN2, CTNNA3, NFIX, BMP8B, BARX2, KCNS2, FBXO4, CKLF, SIX6, GPR21, SYNPO2, ZFPM2, CCNA2, KLHL31, KHDRBS2, APOC3, FAM107A, SOX9, ANXA2R, ROR2, SMPD3, WNT5B, CA3, GPR6, SCN3B, GRHL2, SFRP2, PTGER4, EIF3D, GLB1L3, IARS2, CYP26A1, HTRA1, REM1, FILIP1, MIA2, TMEM42, GPC2, PDE4B, GJB6, SYT9, MANSC1, BCAS1, KLHL1, NXN, C1orf115, DHRS7, EXPH5, SNRPF, MYH7, SERPINB7, SHISA3, JUNB, MYRF, HSD11B1, VGLL2, FBXL19, BMP4, XKR6, WFIKKN2, DAB1, VXN, GLIS1, HOXA1, AP1AR, DPYD, IGF2BP3, RPP25, ADAM12, EFEMP1, UBB, SLC9A3, DHRS12, B4GALNT2, NUP58, MUL1, SCAND3, DBX1, CADM1, NRIP2, STXBP5L, TGS1, PRKG1, NCAPD2, IFIT3, TNFSF13B, BCKDK, NTRK3, EIF4EBP3, MRPL51, GPR158, COCH, ADA, ACP1, HMGA2, RINL, HAND2, KCNK12, ABHD8, ARSB, C5orf52, FBXO44, TOM1L1, TIAM2, ALPK2, CLEC1A, CLU, NPBWR1, SLC30A8, FOXI2, NXPH4, GRAMD1A, GRID2, TOMM34, RFX8, CELF2, SFTPB, GPR83, TREML2, SLC24A1, MAL2, RNF39, AURKB, FAAH, SLC16A3, LYRM7, PAX1, BHLHE41, SLC30A10, FAM178B, KCNA4, TJP1, ARID5B, TMEM196, WNT1, MYCL, WAC, CCKBR, FGF1, CNPY1, HTR1A, TRHR, TBX18, PAG1, TRIM13, C11orf16, THSD7A, TSSK3, SUPT7L, SHISA2, ARHGAP25, UHRF2, PPP1R1B, FOXQ1, CAPG, NEUROG1, CNOT6, FOSB, FKBP3, HTR1B, APOLD1, DHX40, PSME3IP1, GALNT13, MKX, GRAMD2B, HVCN1, PNMA8B, SNAP91, BEST3, MAB21L2, BARHL1, SETD9, ANKRD53, THBD, TRMT112, TXNL4B, OTUB1, ADGRV1, MARVELD3, IDH3B, SUSD4, CNPY4, EOMES, RELN, RUNX1, RNF135, IFT46, SULF2, RGS3, NUDT5, SLC37A1, CD82, PSMC5, MFAP3L, ALOX15, FKBP14, HECW2, C16orf86, DSCAM, CC2D1A, ADRB3, NSUN2, CCDC85C, ST8SIA1, TUBA1A, NKAIN3, NUDT1, ASCL1, DNAJB6, ATP10A, SH3GL2, CIP2A, SLC15A1, CARD8, NKAIN4, RAB22A, HS3ST3B1, FAM174A, UQCRC2, SEMA3G, CEBPA, SYT10, KCND3, NFKB1, TMEM88, DKK1, DCLRE1A, NHLRC4, NPL, AMPD3, AGTR1, FAR2, FLT4, IFNGR2, RBM14, MAP10, VWA3B, FRMD5, PKIG, HLCS, CA10, SOX2, NOSTRIN, NKIRAS1, GPC5, MCC, MAP3K7CL, ANKRD18A, RNF220, ZNF385B, SLC25A23, ADRA1A, RUNX3, ADAMTS5, SERPINB6, HS3ST2, KLHL32, C4orf46, GABBR1, CLDN14, CCDC34, TUBA1B, OLIG1, NKX2-6, ZNF595, FOXB2, GAD2, TBXA2R, EMP1, TMEM132B, GAD1, CREG2, KCNA3, FOXL2NB, PFKFB4, KIFC2, RNF14, POLR2A, HERC5, ZBTB5, C10orf105, GJD2, SP8, SGK3, NR1H4, DCC, C9, SNCA, TRPC6, ADGRG1, ADCYAP1, DERL2, GRIA4, NCBP1, DENND2B, ZNF544, CLIP2, ZNF875, AKR1B1, CYP20A1, C1QL2, FOXN3, HORMAD2, RFPL4B, UNC5C, SLC38A10, KCNJ16, ABLIM3, ST6GALNAC6, UBXN7, KIAA0513, GFRA3, PPY, CLDN3, KLHL14, ZC3HAV1, NPPA, PREX2, ADAT2, RDH12, TRPC4, GABRA5, GRM1, MYOM2, PRKRIP1, WNK2, TBXT, COBL, NHLRC2, AQP11, GEMIN4, SERPINB1, POU2AF2, KCNA1, RARS2, DIS3L, RSPO4, HDAC9, SLC12A5, RPS18, PLAT, HOOK1, SCAF11, FRMD6, MYO1E, CA1, DSC2, APAF1, KCNC3, MTERF1, PDK4, MEGF8, TDRD3, TET1, GNG3, ALG2, BST2, HPCAL1, FAM149A, KCTD8, IRAG1, TMEM171, MSX2, CPXM2, MTMR11, ZCRB1, SOX1, P2RY14, RUFY3, GATA5, DCHS2, TENT5B, TMEM68, ZNF638, NIPAL4, CA14, CD300LG, RNF180, RPS6KA2, LCE1B, STMN1, LDLRAD4, FOXE1, GNG12, FOXL2, DTNA, DTX3L, FADD, GSX1, RIC3, SEC31B, MTARC2, CEP44, AK1, GTSF1, PLCB4, TMEM278, RNF25, POMT2, HLX, GRAP2, APOL3, CSMD1, FAM216A, CYP26C1, BOK, TK2, NEK6, FBN2, FYB1, TMEM179B, KIAA1958, FHIT, DYRK1B, CDCP2, WBP4, NXPH2, EXTL1, ATOH1, LPAR3, SEMA4B, SV2B, GDPD5, SLA, PLA2G12A, QPCTL, MYBPC1, LHFPL2, TNFAIP8, ECEL1, MOV10L1, OBI1, ART3, IFIT1B, TFEB, LRATD1, FAAP20, C8orf44-SGK3, HTR4, MTNR1B, HIGD1A, ODR4, APEX1, RPL15, ALMS1, ARL9, LTAP1, MGA, TOX, PENK, INHA, H1-3, EEF1B2, CCN1, NDUFS2, ERGIC2, MYOT, REM2, NAA38, PCDHB12, ZFP28, EAF2, AQP2, KIAA1755, TBR1, SORCS3, POT1, PAQR7, MGAT3, SPDYA, KCNK10, CUL4A, OARD1, CTNNBIP1, DDX60L, TRIM67, PHYHIPL, ZNF366, CARD6, FAM184A, LTA, ZNF503, VPS16, BBS2, S100A3, ALPL, MFSD2B, PDLIM3, SLC38A2, GHSR, MYD88, CENPK, MTMR9, LONRF2, SF1, KIF20A, UBE2G1, ALOX5AP, SRD5A2, TMEM230, ISYNA1, KLHL25, PCDH8, ARPP21, TNFSF13, NTF3, PTP4A3, G6PC3, PLCB2, CDCA3, PKIB, ABCA6, PCNT, RALYL, LCMT2, WT1, OLIG3, LGALS1, EGFR, RYR3, ITGBL1, KBTBD4, MED12L, SPECC1, DMTN, ATF7, DPP6, UNC5D, CPNE2, FGL1, PAX3, ZDHHC16, DES, HOXC4, WNT2, SIM1, CACNA1A, NFIL3, SNCG, SCRN1, DMRT3, AGBL2, FOXB1, PLK2, SHOC2, ZC3H11A, NEDD9, EPHA6, VSX1, AOX1, HCN4, PPP1R3B, KRTAP16-1, DNASE2B, NEUROD6, PAQR5, OBSL1, CADPS, SSR3, ZC3H12D, MTUS1, ASCL4, GIGYF2, ALX4, GRIA1, TMC1, MYCBP2, SERPINB11, KCNJ3, TMC6, LYG2, MMP2, SCARA5, FAM110C, MYO1C, ZNF20, CHCHD7, FURIN, ZNF805, VCAM1, AKAP6, LZIC, MRGPRF, KNG1, GPR26, KLHL21, CEP83, CFAP276, PPP1R8, KCNK5, ABTB3, ADAMTS6, ADAMTS19, ZNF793, FAM120AOS, CAMKK1, COL9A1, HCST, TBCC, ADAMTS16, ANKMY1, INPP5B, PHGR1, EPB41L4A, RPLP2, CIART, STIM1, CACNA1D, SLC16A9, C22orf23, SCNN1A, PCID2, GPD2, IRF4, CORIN, MME, AP3M2, ZNF462, RHBDD1, MAPDA, TMEM250, LHX9, NOTO, MCHR1, AQP1, TEX30, MSR1, RCHY1, DENND1C, PDGFA, SPAM1, GFRA1, GAREM1, TOR3A, IQCB1, RAB3C, GRHL3, ZNF223, SALL3, WNT7A, ASB2, FAM174B, OR51B5, LFNG, TBX2, CXCR4, GPR68, LRRC15, PLA2G7, KLHL35, KCNN2, AVPR1A, DNA2, MCCC2, CDH20, MAB21L1, TSPAN32, CPPED1, DNAH11, CHFR, C1orf87, FOXO3, SHLD1, IFITM1, PARP11, PCDH17, CYP4X1, PCDHGA12, NDUFA5, TCEA2, ZNF532, MMP16, CD34, GRIN2A, LYPD6B, ALDH8A1, TMEM200B, DCTD, NEFL, DHX38, MAPK4, SH3YL1, SP5, EXOSC1, ZNF577, TDRD1, SULT4A1, PPHLN1, TRAF5, DMRTA1, SPAG6, ENKD1, ASIC4, PTPMT1, EPHA10, CDC25B, DAGLA, GPR65, SFMBT2, VWC2, RIPOR2, IFIT5, RIMS2, VSTM2A, MAPKAPK3, NSMCE3, IRX4, NEFM, TRIM54, DSC3, ZNF606, LRTM1, GABRG3, IGFBP3, SH3BP5, GDF5, MAP2K5, KCNB1, NCKAP1, ZNF23, DCAF16, PLOD1, NETO1, BRME1, CREB5, SLC25A21, OSBPL5, PEF1, NFKBIA, TENT5A, OSGEP, ADCY7, FANCM, TSPAN18, CHST9, PMP22, CDK5R2, LDHA, MZF1, DNAJC7, CELSR1, EN1, DIO3, MPDU1, MPC2, GNG2, SLC39A3, FGF3, BCAS4, RAB11FIP5, TPRKB, RADIL, UCN, ITGA8, KCNK2, FZD6, EN2, IRX2, ENPP3, MMRN2, XPC, NEUROG3, PDCD1, ZNF83, SH3BP4, CBFA2T3, PEX10, CASP2, LIPT1, TSPAN9, MRPL34, FOXF2, BTF3, DEGS2, SLC35B3, ANKRD13C, PARVG, VWA1, BMP10, ATP2B4, SOX14, TPST1, SRRM4, TMED1, SH3D19, GOLIM4, SLC6A2, GPR75, GRIK1, MRPL43, IFT27, PRDM6, ACTG2, COG4, ZNF215, RGS7BP, SOX11, CCBE1, FZD10, KIAA0408, ESPNL, NKX6-2, RNF13, PTN, AP3B1, TMEM52B, TTC27, PCED1B, PRC1, PCDH20, PCTP, CXXC5, PCSK1, BACH2, AFF3, POU2F1, ZNF154, TMTC1, SPAG16, GSN, PEX39, ZWINT, AKAP19, ABHD5, CR1L, PGGT1B, SYT14, LCK, ISM1, LPAR5, CDHR2, PIEZO2, EGR3, SEMA3B, HRH4, NOX3, BMP7, BBC3, RUSC1, CWC27, C12orf42, STAT5A, CFAP251, SLC7A7, CGNL1, TRHDE, KCNK1, POM121L2, CAMK2D, ATP6V1C1, KCNAB2, NPTX1, ZNF274, FAM47E, MUC13, ADAMTS15, NOX4, GDF7, ECD, PCDHGC3, RERG, NPFFR2, TBC1D9B, ZFP42, ST8SIA4, COL8A1, SLIT3, ZNF846, CASZ1, ELAVL2, CNTNAP2, RASGRP1, PSAPL1, S100A16, HSPA4L, HOXA4, VAX2, TRAPPC6A, EPB41L1, ACAA1, TACR1, HMHB1, G3BP1, ISLR, GRIK4, USP43, FBXO48, HDAC2, SPTBN1, ZNF135, PTER, TCF15, PLCH1, LUC7L2, C17orf107, FOXA2, FOXD1, HK1, GUCY1A2, VPS29, HIRIP3, B3GALT1, RBL2, ANKRD40CL, PTMS, SIM2, TRIM66, HAAO, GARNL3, FERMT1, ADCY8, TRIM44, CARD10, CDIPT, TYMP, TBC1D30, FAM120B, MTNR1A, IDO2, LIPJ, ADHFE1, MLH3, SLC22A23, LIPT2, CWH43, FAM184B, LAX1, HIVEP3, RBM47, LCTL, H2BC21, MYO18A, CD70, WDR89, PNMT, ACP5, MYOD1, GALNTL6, ASIC2, IPCEF1, LBX1, PRDM1, NUDT17, ZACN, P4HTM, NCKAP5, CLIP4, KCTD19, RFC2, INSYN2A, SNX14, MARCHF11, SETD6, WDR72, LACTB2, BRMS1L, DPH5, OR51B4, SCFD1, CRB3, MYOCD, B4GALT6, CXCL12, BAIAP3, TMEM232, TSTD2, MEIOC, NDUFS1, FAM124B, SH3RF3, FCHSD1, GLRX, MARCHF4, PAAF1, SLC6A11, FGL2, TGFB2, ZNF578, RAP1GAP, COL11A1, SNX7, ZNF141, RIPOR3, MYADM, RPA3, ZNF771, TXNDC15, PTPRR, DGLUCY, XKR4, EVC, ALDH1A3, GEMIN6, HS3ST3A1, COL16A1, P2RX1, TBX3, NECTIN3, CYP1B1, CA8, ZNF365, TREM1, SPOCK1, LGALS8, CSMD2, GRIK2, PDE4D, VAX1, SHISA9, L3MBTL4, IL32, TOP3A, ERAP2, ZNF134, SCOC, NACA2, RCBTB2, LSM3, STAG3, ADAMTS17, ZSCAN1, FOXG1, POU4F2, SEC23IP, ZMIZ1, ABCA4, CPVL, SPDYC, CLEC2B, ALDH1A2, LYST, PRRG4

Column: 41467_2024_55340_MOESM5_ESM.xlsx-SK-N-MC-promoter
Genes (1121): KCNAB1, LIPI, SNX10, LAMB1, TP73, PRKAR2A, ADCYAP1, GAL, OVOL1, APCDD1L, MATN4, RAET1L, PCDHA10, C9orf85, SKOR2, SLC34A3, KCTD20, GPD2, SEZ6L, BMP4, GPM6A, FOXI2, SIX2, CERKL, NADK, PLEKHG4B, LBX1, GALC, CNTD1, MMP25, TNFRSF1B, DGKZ, CLNK, SIRT4, TAL1, C4orf36, GLIS3, CTHRC1, CABYR, AHCY, HOXA6, CDH10, TRIL, CNN2, PRKCZ, CDA, FZD6, ADGRV1, SORBS3, HEBP1, EHD3, SLC5A8, PLEKHG2, OTX1, TLR2, RNF32, CRYBA2, L3MBTL4, RPP30, RBMXL1, AFAP1, TLL1, BOK, SBSPON, SLC35D2, WNT9B, SLIT3, TDRD10, C2CD4A, DNAJC6, ABCC3, RUSC1, ENOX1, TBX5, LCE2D, SMARCD3, SV2C, IRAK2, ST8SIA1, SLC16A6, PCDHGA7, GTPBP8, CFAP100, PYY, RNF13, HSPA1A, FILIP1L, ARSG, GSTO1, PLA2R1, THSD1, CDO1, SYT12, UBE2T, ATP2A2, GMPR, RPLP1, AIRE, SLC25A21, POM121L2, COL9A3, KRTAP6-2, CHAT, MCHR2, FGF10, POPDC3, IL18RAP, CD164L2, ATG7, DENND6A, SLC6A12, HAS3, C12orf56, TMEM42, KCNK4, UBE2E2, NAAA, USH1C, FGF5, RFXANK, SEMA6D, ETHE1, EPHA1, CCDC13, TOPORS, CASR, KLF11, CRACR2A, ARAP3, DUS3L, NIPAL4, DNAJC24, PRRX1, ELMOD1, SERTM1, TNRC18, CREB3L1, SPHKAP, DUSP15, ZSCAN1, IL10RA, CNPY1, ZNF529, NIPSNAP3B, PCDH20, ACTN3, FBXO6, ALDOB, GULP1, ISM1, LOXL1, RPS6KA2, NMBR, NRG2, BCL6, RAPGEF2, RCC1L, MRGBP, KLHL1, EVX1, HS3ST1, ZDHHC1, KL, GPRC5C, ETV1, FKBP11, ZNF880, CCL16, GRM4, TMPRSS2, TGFB2, AKAP19, GNG7, CAST, NWD1, PCDHGC3, MON1A, NCAM2, SDR16C5, KLHDC8A, LAMA4, IL15, P4HA2, RBM24, SIX3, RASSF8, ANXA5, BICDL2, ZNF432, ZDHHC24, TXLNA, EOGT, SLC47A1, RNF180, LRAT, H2BC26, ZDBF2, C3orf62, DHX29, G0S2, CALCR, GAREM2, CA3, NOX4, TMEM150C, CRB3, TOMM20, SPAG1, CD109, ISL2, TGFBI, GART, PHOX2B, SCUBE1, ZNF570, RIPOR3, ZAR1, MYO5C, NDUFS2, GDNF, RRAD, MCCC2, RGS11, SNPH, ZNF296, C3orf38, HAO2, DAPK2, ASPM, SMIM23, C20orf202, RNF145, PTGFR, CD53, GLS2, MMP15, GFI1, GATA5, CRIP3, HOXD1, SORCS3, CYGB, MAST4, CTSL, MARCHF11, TNFSF12-TNFSF13, ETV7, TICAM2, ELAPOR1, EXD1, GALNT6, OTP, GGT1, ZNF331, COL2A1, TLX1, CD40, EMC9, COL23A1, ICA1L, SCAF4, ZNF793, CCND2, DKK2, TMIE, RNASEK, LBX2, MBP, FIBIN, TMBIM1, FGF20, NPBWR1, HOXA11, KCNE3, GALNT16, CCNP, LARP7, FHOD1, STAT4, HOXA2, SNED1, PCDHA8, H4C13, SEMA3E, GPR85, CEBPA, H2BC15, SHISA4, KLHL9, DST, RFX4, CGNL1, EGR2, MCM2, PPP1R42, VENTX, ARMC5, EFEMP2, ITSN2, LNX1, GRIN2A, PRAP1, MYH3, PAX6, TBR1, KIFC3, CXCL16, SYCN, PNMT, TTC23, RBM12B, FADS2, IL1R1, PTPN22, SUSD3, OR51L1, ESRP1, C1QTNF12, DIAPH3, FAM114A1, WT1, NTRK2, SLC33A1, GPRC5A, KRT2, S1PR1, CPNE9, PPP1R14A, NFATC2, ALDH1A2, EXD2, LUM, TMEM237, OAS3, SALL3, C3orf52, TNFRSF21, MANSC1, COL9A2, TRPC4, CHRM3, SLC5A4, S100A6, BACH2, PSMB8, CRABP2, TCEA3, PTK6, NPY2R, SLC2A1, DYDC1, KIAA1614, PPP1R16B, COL7A1, DSCAM, MRAS, CCR2, SKAP2, DOK7, SDAD1, SEPHS2, ROBO3, PCDH8, MEGF10, CHL1, SYT16, NKX2-1, SLC46A2, PDE1A, ABRA, NFYC, MYH4, SPTBN1, PIGL, SNAP91, ABCB4, DNAJC22, CCR6, SIAH3, C1orf74, PANO1, DLL3, NAGS, POLR2E, H4C3, XKR8, PDE11A, GJA10, NDNF, UNC93A, MAP1LC3A, ZBTB42, LGMN, KLKB1, GATA2, FCHSD1, TSNARE1, STEAP4, NR5A2, PROCR, OPCML, ADIRF, RALYL, FKBP10, TAFA1, FAM3B, NKX6-2, TRAF1, RMDN1, TRIM59, HAND1, STOX2, AMIGO2, DDX25, CIMAP1B, NKX2-5, SPAG6, OR4A16, COMP, MTNR1A, FAM110C, MTARC2, GDF10, PRR15, UPP1, FLNC, ARID4B, TBX1, ZFP42, TTPA, PROM1, SCIN, SLC7A4, SPOCK3, SYF2, PIP5KL1, SULF2, TESC, PHLDB2, USO1, RPP25, APOLD1, PIGB, MEIOC, PEG10, MALL, PHYHIPL, RASGRF2, POLE4, SYT9, KCNS1, RGS14, SGK1, ELOVL4, OR6M1, BNIP5, IFNLR1, HPSE2, NTM, GHSR, MTHFS, H2AC15, EMX1, GSTM4, MAGI2, KCNK12, OTX2, OR2V2, FIGLA, KIF1A, TRIM47, SNX32, DNAAF5, ZNF792, UBE2C, TOX, MT1E, CDC25A, ZNF141, ZNF350, LAMP3, FXYD1, CPT1B, SOX5, HS3ST2, ALDH1L2, TRIM71, NALCN, FOS, SLC2A5, CNGA1, IHH, TPM1, PUS3, MAN2A1, H2BC17, SPINT2, SKAP1, CFAP92, TMEM210, SLC25A20, KIAA1755, ARAP2, PCBD1, HLTF, TWIST1, C3orf18, LY6G5C, TPD52L1, ATG4C, HOXC10, PPARG, EYA1, RBM46, HNRNPA1, NPM3, ZNF586, BCAT1, C5orf52, CLU, DCDC2C, CCDC50, HOATZ, PDLIM2, ABCA1, CPEB1, POU2F2, TNPO1, CSRP1, COX7B2, VPS35L, EPO, ADGRF1, C8orf34, STAC, TMEM200B, CLDN18, TRIM6-TRIM34, BLK, UNCX, ABHD1, ABCB1, CDKL2, PAH, INSYN2A, LY75, SLC40A1, PLEKHG6, PCDHB1, POLR2B, ZNF311, CLEC11A, XKR9, MLH1, CYP2S1, IDNK, IQSEC3, SON, BRD4, THAP4, MERTK, LMCD1, TLX2, SULF1, PCDH17, GREB1L, SIGIRR, PLIN2, ABHD18, IL24, ACAT2, CRYBG2, SDHAF4, RBMS3, ENTPD3, BRINP3, MYH14, SPINT1, C2orf68, ELOVL6, PAX3, DACT2, EPHA5, RCSD1, LHX3, LY6G6D, VPS8, LGALS2, NPM1, GADL1, GRIA1, MRGPRF, MFSD8, SULT4A1, FOXE3, ESRRG, SCN3B, KMO, PRXL2A, POSTN, AFAP1L2, ACTC1, STC2, ELAVL2, ROBO2, PHTF1, CCNI2, TXNIP, PTGDR, COX5B, ECHDC2, ALPP, DDN, CPXM1, PEX5L, TRH, ZNF471, ADCY6, GALNT9, EFCC1, VGLL3, RNF39, CBX5, MAP7, GPR83, PBX3, PLAAT5, ZEB2, ZFP90, KCNQ1, TRIM6, MRPL15, C2CD2, VWA3B, KCNJ3, OR2H1, SPAG7, CFLAR, HSD17B14, CALHM2, TDRP, GALR1, PID1, LPAR3, DPP4, GALNT3, PTPMT1, ST14, TYMP, CRACDL, BNIPL, TFPI2, HOXA3, GJB6, MOGAT1, AIFM3, KLLN, SACK1H, BORCS8, DUOX2, CAND2, HTATIP2, KCNA1, LYNX1, FGF3, SEC23A, PDGFB, WNT3, TPPP3, PRR18, DYDC2, DIO3, TSSK3, DRD4, CLUH, HOXD9, FAS, CCDC181, ZNF490, CDK12, CALML3, SHISA9, SLC30A10, VDR, SLC9A5, ZBBX, ZIC2, BATF3, INPP4B, SFRP2, FOXL2NB, CFAP299, DCC, KYAT3, RAB35, MICAL2, SPRY2, PRR11, DLGAP1, CLSTN1, DLG2, EIF4E3, ACSL5, RRM1, H2AC17, CDIN1, ARPP21, SLC14A1, GAS7, LMO3, CIDEA, LRRC32, PACSIN1, TRIP4, NTRK1, CDX2, LURAP1, GPR150, VMO1, PLCE1, KCNV1, CBFA2T3, ARSI, OLFML2B, EIPR1, DUOXA2, AQP11, ANKRD45, P2RY6, NPM2, CCNA1, PTEN, CD164, B4GALNT1, AGBL4, OR51B2, FOXB1, INAVA, GGA1, DNAH11, IL16, NKAIN4, TMEM229A, EPM2AIP1, RASGRF1, FCRL1, RFX8, OCIAD1, BRSK2, SAMD5, SYBU, ERICH6, WNT11, MX1, EPC2, MCF2L2, TTYH1, MMP11, OR5V1, TMT1A, PAM, C1QTNF8, S100A10, DDIT4L, DEUP1, PTPRD, SYNPR, ANXA2R, CALN1, PDCD1, ERP29, CPNE8, LAD1, SLC22A1, TTC6, ELMO1, PPP1R3G, SVIL, CA10, NTN4, LTK, FRMD1, SNRPD2, MKX, KCNT2, LAMTOR2, KIAA0930, VRK2, L1TD1, EXD3, GRB7, LUZP2, SSTR5, CA7, COMMD7, PGAP2, ANK2, TMEM25, SLC16A9, C10orf53, NRP1, RBM43, CFAP276, LINGO3, DKK3, HOXB8, CNRIP1, EVX2, FZD4, GTSE1, RASGRP2, ASCL1, BORCS8-MEF2B, PRDM14, NFRKB, KLF14, ZCCHC9, GGPS1, SLCO4C1, CIMIP2C, HSPB1, SNRNP27, FBXO27, ROS1, NDST3, CHIA, DAW1, NOL4, RPL37, TACR3, ACOT12, PLBD1, DPYSL4, NUP155, SCUBE2, MFSD2B, FGG, ABLIM2, TBXT, OR9Q1, KDR, CDKN1C, POGLUT2, RUNX1T1, ACSBG1, EVC2, DRAXIN, TRPM3, SLITRK1, ESM1, TMEM61, RAB38, ADGRL2, KRAS, DLEC1, FBP1, B3GALNT1, TMEM229B, ERICH3, EFEMP1, FBRSL1, PATJ, GDA, GTF2A1, NFIA, GPSM3, OR51T1, MIDN, CACNG6, CATSPERE, ANGPT1, ALKAL1, LHX9, PARVA, GYPC, ACTL7B, LPAR1, FJX1, IKZF2, FAM110B, MATN3, TAF1D, CC2D2B, CLDN9, LOXHD1, AMPD1, L3MBTL1, SIX1, NETO1, RAD9B, CHFR, CA12, ZNF688, FUT4, MMP23B, PDYN, NEO1, RHOJ, CHAD, CCNB1, RNF212B, ONECUT2, PTGR1, THAP10, H3C11, GSC2, WRAP73, MNS1, NLRP10, HECW1, LRRC75B, PXMP4, PRDM1, USP4, SLC4A8, CYP24A1, MCOLN3, MARVELD3, ACADL, CARNS1, SLC6A11, ABLIM3, BEGAIN, NES, SLC9B1, ENPP2, PPP1R1B, OR6K2, SCGB3A1, KCNJ15, ADAMTS8, LRRC2, SIX6, GPR27, H2AC16, PIK3C2G, NEUROD1, PRDM13, FRY, UCP1, NDUFB3, SNX7, EIF4EBP3, PPP1R36, ANO3, DCDC1, RASSF5, CFAP74, CHODL, A4GALT, SH3RF2, CHCHD7, CHGA, MRPL49, ELL2, CEP15, LHX1, USP44, HBM, IRF6, PRLR, PIK3AP1, REPIN1, SOX17, SHH, TNFSF12, DNAH12, LIN7B, MOCOS, MCCC1, FFAR4, IL17D, ZC3HAV1, SLC18A2, TTC38, ATP5ME, CCDC62, FOXG1, ARHGEF15, EGFLAM, FBLN5, SIGLEC6, SNTG1, GPR63, PYCARD, CFAP46, ITPR2, ZSCAN31, ARHGEF4, CEP170B, OR1A2, VWA5B1, CCDC152, WNK2, PEX5, ESR2, SLC2A2, GJB2, OR1G1, PSMG3, TSHZ1, SNRNP25, HOXA5, HOXB6, PRPF38A, RNF207, CCDC85C, AFF1, SLC16A12, PIK3CG, AKAP12, SHANK2, SPATS1, FAU, MEOX2, ZNF385B, H2AC8, NOS1, SFRP4, SERPINB1, NMNAT3, PLEKHG4, SHE, HES5, DTX3, ZNF513, DNMBP, HSPA2, RNF212, HMGCS1, PEX11G, GLE1, H2AC4, PAX1, DYSF, GNAS, IRX4, KITLG, SKIDA1, COXFA4L3, FOXB2, SHISAL2A, BLZF1, GABRB1, NR2E1, IFT172, DCLK2, LMTK3, DKK1, PAK6, CLDN6, SND1, TMEM196, STX12, MYBPC2, TRIM17, ALKAL2, COL11A2, KIAA0586, GDF7, ADPRHL1, NEUROD2, PLPPR5, TIRAP, FOXL2, ZNF385A, TAGLN2, RPS24, DOK5, EYS, SALL4, ISLR2, COL24A1, SYNPO2, P4HTM, SLC22A15, IER5, PTF1A, SIM2, SOWAHB, ZSWIM2, RNASEH2B, UTS2B, FAM47E, C14orf180, SPON2, CLDN3, TCF7L2, SYPL2, TNFRSF18, FBN2, ETNPPL, ETFA, VPS29, EDAR, CABP1, RFX6, NT5E, ACY1, LYN, DHRS7, HSPA1L, CH25H, ARL6IP1, SPATA32, INSRR, MARCHF10, SH2D4A, CAVIN3, PRDM6, IKZF1, VEPH1, TTC22, NMU, SYNDIG1, ZMYND15, DCHS2, GLIPR1L1, CYB5A, GSE1, PTGER2

Column: 41467_2024_55340_MOESM5_ESM.xlsx-TC-71-promoter
Genes (1453): BRINP2, GPC2, CRYBG3, PEG10, TRIM17, TAS1R3, UGT1A6, PDYN, KRTAP24-1, PLPP2, APEX1, CLU, LGR4, ZNF879, ZNF582, ZNF135, MAPK4, PRDM13, ECHDC3, OPRM1, SLC16A11, HVCN1, KCNV1, PTPRT, CNGA3, NHSL1, FGF10, A1CF, UBB, DEUP1, PFKFB2, IGF2, RASEF, CERKL, ACTBL2, GAL, CCDC90B, PCDH8, FIBIN, ZNF578, GATM, TFAP2E, PCDH7, SHISA9, CSGALNACT1, TMED4, NTRK2, SLC3A2, ACSF2, MACROD2, COL18A1, RBFOX3, GRM6, PAPOLB, NXPH1, GNG2, OPTC, FAXDC2, CYP46A1, JUN, CATSPERE, VENTX, RPRM, TBX5, ARHGDIB, SHE, ABLIM1, EGR2, TRIM47, ABCA4, SLIT1, HSPA1L, USPL1, LBX2, ROR2, MARCHF11, STK10, KEAP1, MAP1LC3A, SLC16A7, NRXN1, UQCR11, ZBTB8B, CBLN2, LRRC8D, B4GALT6, C1D, SLC7A14, NCR3LG1, CELF2, XKR8, PDGFRA, OR6P1, ADAMTS9, UBASH3A, SHISA2, P2RY11, CA7, PDLIM2, STBD1, GHSR, MARVELD3, MOCS2, CLDN10, MT1F, ZBTB12, SECISBP2L, TUBD1, SLC30A10, PHOX2B, ZNF112, ZNF461, FAM163A, PIK3C3, ZNF780B, WDR93, MAP6, LPIN1, MINAR1, THBD, DCDC2C, PRKCZ, CLRN3, SBSPON, PTPRR, TAL1, INPPL1, PRMT8, ACOT4, RGS11, ADH1C, SLC17A3, MME, MEOX1, DSCAM, ANK3, CPSF4, CADM1, CFAP144, SEMA5A, UNC5C, GJD2, AGBL4, ANO3, STAG3, CLDN3, KDR, CYP7B1, PALLD, CCDC62, MTNR1A, SYNJ2, CPT1C, BRD2, ZNF559, KRT18, PLAGL1, LANCL1, TSHB, CFAP107, GP1BB, DMC1, ANKDD1A, OR51B2, KCTD19, COL4A2, COL9A3, BASP1, SLC24A4, PHF21B, IGFBP3, RAB4A, PTPRE, TGFB1I1, GPR158, RASAL3, KLK1, GJB2, S100A6, MDFI, ZNF347, CLEC2B, CHRNA1, PUS3, CYGB, CTXN2, EVX1, NALCN, MTUS1, C2CD4A, OR52I2, CDKL1, ZNF761, PROSER1, TMEM171, ADGB, LY6K, PLEKHH2, SYN3, KIF1A, SLC7A4, GRIA4, CHAT, CD40, MAD2L2, RCSD1, ROBO3, RPP30, CA10, STRA6, FAHD2A, TNFRSF10A, VDR, TDRD10, DBH, TPBG, RBFA, HS3ST2, EXOC3L2, CLEC3A, NAA38, CORO1A, PLA2G2A, ENTPD3, HS3ST1, S100PBP, HAND1, PLCXD3, TLR1, GNAO1, EHBP1L1, SIX6, CD274, ADCY8, DYDC1, YOD1, SLC1A2, FLNC, EFEMP1, TRH, ATP6V1C2, TUBA1A, UBE2M, KCNQ1, SAMD3, ELL3, NRIP2, HDHD3, ZNF793, ZNF432, FDXACB1, MSRA, HOXA7, FNDC9, HLX, PRKAR1B, TTLL7, HLF, IFFO2, COL4A1, CENPE, EPB41L3, COL25A1, PLEKHG2, ZNF354C, PEX1, DUOXA2, ADORA1, GABRB2, SHISA4, MRPL9, HHIPL2, SEMA6D, DPP10, FBXL7, FAM222A, TICRR, LZTS1, VSX1, RBP7, ABCC8, TMEM102, HACL2, STIM1, GPR78, TEFM, XBP1, PCDHA6, GLIPR1L1, DDIT4L, SYN2, MANSC1, RAB32, INTS12, PDK2, KRTCAP2, RNH1, ST18, PLAAT3, RAB38, TANGO2, P2RY14, GATA5, BMP3, F2RL1, ADPRHL1, JAK3, LHX2, EYS, GPRIN3, DGAT2, SHISA3, RAD17, CFAP95, ANAPC16, CENPB, OCA2, DPYS, TFAP2C, PYY, ADAM32, PTEN, WIF1, MINDY3, PPME1, PLLP, NEUROD2, HTATIP2, PLK2, DDX19B, GCNT3, NEDD1, COXFA4L3, GREM1, SLC10A4, NCAM2, RPL26L1, CRIP3, ZNF264, DUSP10, GABRR1, ZNF620, DNAH12, ST14, PRLHR, C6orf141, PAK6, SACK1H, VPS26C, C12orf42, CNN3, TAPBPL, SIX3, TRPV4, P4HTM, GPR37, GABRA5, C1orf35, ZNF844, MOXD1, HOXA1, AKR1E2, PIWIL1, ZNF503, ERICH6, DIRAS3, ISM1, TRIB2, PNLIPRP1, HIKESHI, GNE, TRAF1, FOXG1, OSGEP, MAPK10, RASD1, BLK, ZNF229, KCNK12, PPP1R3G, PAFAH1B2, ABCB4, LBX1, OVOL1, EXD1, XKR6, DUOX2, SLC18A3, RGL3, MAP2, UNC93B1, CREG2, ZNF518B, SERPINA10, EHHADH, JADE1, PEX11A, TMC1, RNF145, PCDHB6, GALNT9, RFX6, PLTP, MYH14, GRIN1, SLC6A5, LYNX1, RASL12, SMARCA2, C1orf87, ASCL4, CRH, TRIML1, ST8SIA4, SYCP2, WNT1, CDH9, MX1, RGS7BP, SYPL2, C1orf115, ZFP42, CYBA, IGSF8, SLC17A4, MITF, GFRAL, PTF1A, TRPC6, ADAMTS4, TRMO, CBLN4, LMBR1L, CD109, MOGAT1, PCSK2, NOX4, FUT9, CDK15, CYFIP2, SAMD5, CIMAP1B, SPAG1, SLC9A2, PPP1R14A, CPNE9, UGT1A1, CNTFR, C3orf22, ZBTB7C, CTNNA2, ZNF585B, MAP9, EPHA6, UTS2, EVA1C, COMMD7, GPRC5A, ELOVL7, NMBR, ADARB2, TNN, ZNF420, ITK, GAD2, COPS5, PEG3, ZNF613, ZNF614, GBGT1, MTHFS, ZHX2, ADGRG6, BBIP1, DCAF5, KSR2, INSM2, CDH17, DIO3, C1orf116, FSTL4, KISS1R, SALL1, ISLR2, SLC34A2, GABRA2, GLB1L3, SPOCK1, CMSS1, ALDH1A2, LILRA4, PHOX2A, RASSF10, PDZRN4, FREM3, TRAK1, ADNP, SIX2, GNAL, KCNC2, LOXL3, SLFN12, PTMA, OSGEPL1, STAC2, UBALD1, TEKT1, ZNF565, NHLH2, LRRTM1, FBLN5, BLTP2, LRRC34, KIAA0040, EVX2, ZNF880, FAM162B, IFT74, PALMD, LPAR2, MGAT4C, YARS1, ZDHHC3, ELAVL2, ZFR2, DEFB136, PREX2, HAVCR1, HMCN2, C3orf80, PCDHGA10, PIWIL2, POU2F1, KCNMA1, ZNF667, MTNR1B, BDNF, FJX1, CCNC, H4C4, COL6A3, SPEF2, DDN, CAT, ZNF146, FOXQ1, FOXI2, VCAM1, ZNF471, GNG4, MEOX2, UTF1, CCDC78, TMEM240, ALCAM, IFIH1, DKK3, HRNR, CBFA2T3, TCF4, LPP, RELN, ETV1, PIK3C2G, C11orf87, FAT2, TESPA1, DMRT1, ZNF20, PTCHD4, RPL17-C18orf32, UROC1, ATP10A, TMEM229B, NPFFR2, KCNT2, RNASE12, RER1, EVC2, IL1R1, COL26A1, GRHL3, SOX11, FAM167A, GALNT16, SLC6A11, ADGRL2, NAA11, HCAR1, ZIK1, SGCE, CDH10, GPX8, CCL13, HTRA3, TSPAN2, TG, TMEM62, UQCRC1, UCP1, PLA2G7, MSH3, RHOB, FRZB, ZNF382, CHRNA3, GIMAP8, WEE1, HDGFL1, IL16, ASPG, ST3GAL1, DLEC1, SCGB3A1, TNFSF11, FBXW5, KIAA1143, RBM47, IRAK2, SLC46A2, MAML2, MYOD1, TMEM196, HEBP2, TAC1, ELAVL3, HHATL, ZNF296, PFKFB4, CXCL16, MEST, S1PR1, NIPSNAP3B, TSSK3, SRRM4, TRPM5, FRMD4A, CEP78, GALR1, LRIF1, OR2T8, RNF180, OR2L13, PLPPR5, LEP, BAALC, ZIC4, CFAP298, TRPC4AP, PAXBP1, CFAP91, ALKAL2, CMTM7, NPS, LHX3, AADACL3, MYOCD, SORBS1, ASPA, PLXDC2, ZNF442, CNIH2, SLC30A9, GLIPR1L2, NEUROG3, DOK1, GAS7, OR10V1, PCDHB12, NPY5R, GMPR, TAFA4, BTG4, ACTA1, CHL1, LSR, ALPL, SEC62, METTL15, CA8, PCP4L1, HBM, PRDM16, SLC43A3, ZNF772, BBC3, G0S2, LRRC3B, COL2A1, ST6GAL2, PRL, HTR1A, LAIR1, SPAG16, H4C3, NEXN, GFRA1, ZNF583, ITGBL1, EN1, DOCK2, EDN3, LAIR2, ARAP2, GSTCD, ADPRH, PCTP, NFATC4, SPINT2, FAM161B, EDAR, CADPS, SOD3, CTSV, AIM2, GSTA4, CGNL1, IL17A, LRATD1, GALNT17, CDT1, FGF8, SLC7A10, TRIM67, PLIN3, SERPINB11, ZC3H11D, COL11A2, FAM47E, OTP, KIRREL2, IL12RB2, TBC1D32, GABRR3, TAGLN3, TP53INP1, DCHS2, TRIL, TMCO4, IRX6, SRD5A2, CFAP251, TENM4, KRTAP6-3, TEKTL1, HHLA2, NDNF, NT5DC2, TJP2, FOXB1, MMP11, SYBU, IQCF3, SLA, TAFA5, HIVEP2, KLLN, CPQ, ASCC1, KIAA1191, MICB, NEDD4, RSPO2, LUZP2, MYO5B, MTTP, ZNF433, GNL2, ANKRD30B, FOXP2, MGAT4D, NHLRC1, ZNF570, PCDHB1, ENTHD1, MARCHF4, PSTPIP2, RNF220, ZNF808, SLC22A2, DKK1, CACNA1D, KIF13A, SLC6A18, SFRP2, SLC30A2, FBN2, SPRY1, GATA4, DRGX, ZNF223, SLC22A5, FEZF2, TUB, FBXO39, LMO3, ZNF114, SERPINA1, ANO1, CDRT4, SELENOV, GABRB3, NELL1, ZNF561, OR52M1, PMS1, CEND1, RBP3, GBX2, RAB33B, PPP1R42, ANKLE1, DDR2, HOXC10, FANCF, KCNQ5, FZD10, KLHL14, GOLT1A, SLCO2B1, EMC10, ZNF664, SNCA, ZNF462, PTGFR, TLX1, BCL11A, KIFC2, SLC9B1, GABRG3, KCNA1, TDRD5, SDK2, HNRNPUL1, VSTM2A, LHX5, HSD17B14, CALB2, STPG2, PRKAA2, SNTB1, UBE2C, SLC16A4, NWD2, ACSL6, GALNT13, IGF2BP3, VWC2, KCNK15, TGFB1, COMP, OTOP3, CASP9, DEPDC7, SNX8, CCBE1, TMEM74B, RORA, SIM2, PARD6B, TMEM232, LGALS12, MATN3, CHST8, FAP, OLIG2, STK33, EHD3, FIGN, COL7A1, RALGAPA1, WNT16, COL8A1, TEX55, FOXL1, COL16A1, GALNTL6, C2CD3, RXFP3, MARCHF10, ZNF488, ORMDL1, PALM2AKAP2, INAFM1, TAPBP, IL15, EPO, METTL25, POU3F3, MEIOC, ZNF486, FILIP1, TEX36, ZNF568, BSX, ONECUT2, SLC6A3, NRCAM, SLITRK1, RUNX1T1, RHCG, TLX3, KIAA1755, WT1, CDH2, C10orf53, RPGRIP1L, AQP5, ID4, STXBP5L, HAGHL, ZWILCH, TAP1, TRAM1L1, LAMA1, TTLL9, CDK14, GPR27, RNF212B, CWH43, MYO5C, LMCD1, SLC18A2, ONECUT1, NTSR2, NPR3, PNMT, RASGRP1, OR2L8, CD164L2, CRABP1, ZNF529, ELAPOR1, SEC63, S100A1, RFX4, DCP2, SERPINA3, NTRK3, CCDC185, KCNA3, DYNLT5, CFAP20DC, PPARG, GRIK3, CNTN2, COPS7B, BBS10, GK2, RNF10, ARHGAP45, MDK, SP6, OR11G2, ASCL2, KCNA4, SORCS3, MAN1A2, FAM174B, MYO7A, HAPLN1, ZSCAN1, ALKAL1, SGCG, AQP1, CUL1, SYT9, ZNF670, SOX1, LNX1, SH3RF3, CYP2E1, NMU, CDKN2A, GSX2, FCHSD1, FKBP11, FAM110C, MYBPC2, ZNF528, ANKFY1, CXCL12, HTRA1, GASK1A, TMPRSS13, CRACR2A, HLA-F, N4BP2L1, STX12, CYP24A1, KCNK1, ADAMTS16, B3GAT1, ZNF224, NOS1, ECHDC2, FLCN, NMUR1, GRM8, FGF14, USH1C, ZFP28, WDR76, LCE5A, POU2F3, YBX2, COBL, ZC2HC1C, RBFOX1, DHRS9, SLC32A1, TMBIM1, SH2D4A, CACNG8, FAM20A, CFAP20, PPIL3, DNAJC16, DAW1, NEUROG1, YTHDF2, GUCY1A2, ELF1, MEIOB, FAM184B, BMP4, MUC15, ANKRD34B, ACAN, SYNDIG1L, CACNA2D3, INPP5B, NKX6-2, SFMBT1, CYP2S1, ETV5, HSD11B1, ZNF155, FOXA1, MCTP2, ZEB2, SLIT3, MAPK11, GLCCI1, CDH18, ZIM2, DPYSL4, DDX25, HOXB13, PAK1, DSPP, EFHD2, RCN3, ESR1, NEUROD1, DGKB, OR5B12, MAPK15, RBPJ, ANKRD45, IMPA2, OR4F15, NFATC2IP, CHST9, KCNA6, ZFTRAF1, ANKEF1, HIC1, RSPO4, POU2AF3, NFIL3, ANGPTL5, MT3, ZNF141, EPPK1, TRIM71, PEX10, ARPIN, FGF12, CPLX2, CLSTN2, EMILIN1, CCL23, VWA5B2, CA4, SERPINB7, IL21, ZNF577, CPNE8, GPR6, ZNF875, ESR2, COX7C, CREB3L1, VWA2, BCL7B, KCNK4, CABYR, HECW1, NR2F2, GAD1, IL17RB, DNAJC5B, PTPN22, MARCKS, TTYH1, CRISP1, TPRG1, KCND3, ZNF804B, NCAN, INPP4B, FAM124B, OLIG1, HMX2, AMIGO2, SPATA31H1, CD248, CIAO2A, PMFBP1, HOXC4, PSMB9, SP5, NFAM1, LRRC8E, MAL2, NKAIN3, AMZ1, KCNB1, STXBP6, PLAAT5, PTHLH, ZNF790, BRINP3, CARD8, NTM, SS18, SNAP91, SLCO3A1, MRS2, C10orf71, TLR2, MMP16, LUM, SUV39H2, CCNI2, TLE3, IQSEC1, FAM114A1, DTNA, FOXA2, RASGRF2, H3C6, DDX60, IER5, KCNJ1, RPS6KB1, CACNA1A, CSRP1, KAZALD1, CBR1, RTBDN, PLA2R1, VWCE, MEIS2, CNNM4, LMX1A, OCIAD2, SLC6A2, ZDHHC11, MORN1, KL, RIMS1, SNAP25, TCERG1L, S1PR5, WWOX, ACADL, TPO, SPHKAP, PPP1R36, ZNF829, TTBK1, GALR2, SNX10, EPCAM, LTBR, COPB1, TIPRL, TMPRSS3, SNTG1, FAM3B, FMN2, CC2D2A, PROX1, SLC6A20, ARHGEF3, PLOD2, MYO1B, TMPRSS5, TMC8, SCIN, DSP, THRB, TPD52L1, PACSIN1, HSPA4L, GPM6A, ZC3HAV1, TCF15, SKIDA1, CDH12, IRX4, SGMS2, PTPRN, GDF7, ITGB8, CFAP100, SH3BP4, VSTM2L, SACK1B, TNR, NKX2-1, THSD1, FLT1, RAB37, IRS1, LUC7L3, C8orf33, SH3TC1, TNFRSF19, PIP5KL1, GSX1, MTMR7, MTPN, HMHB1, NMI, KLHL1, DHCR7, SPATA32, WNK4, ASIC2, PTGR1, MYLIP, KCNE3, GPRC5C, ABHD8, CR1L, ZNF287, BMP7, AP1M2, HOXD1, KCTD12, PLEK2, CD200R1, GRM1, LRRC26, KCNA7, LRRC36, ADM2, NKX2-6, AGTR1, BACE2, TTC39C, CTF1, ZNF501, EGR3, HOXA4, ZNF426, OR51B4, DDIT4, FAF1, PHYHIPL, FMO5, THY1, EFCC1, NTF3, MMP14, FGF5, MVP, HOXC5, RPS6KA2, PCDHA3, ELOB, RETREG3, FCAR, NRAS, GFI1, CILP2, DLK1, ASTN1, GFRA3, STK3, CRHR2, NMNAT3, DNAH11, FRY, IGSF21, ASCL1, AKAP12, AJAP1, B3GALNT1, HTR1E, ZNF585A, EMCN, ENPP5, YPEL1, GRIN2A, TRIM6-TRIM34, SYNPO2, ZMYND15, IRX2, TMPRSS11B, DRD1, L3MBTL4, DPP6, EIF4E3, C16orf86, SPATA18, VIPR2, CHAD, MAF, KHDRBS2, WNT10A, HELT, PLSCR2, TRIM59, HTR5A, CCDC122, TYMP, RHOH, CPXM1, LRIT2, ZFP37, SFRP1, RYR1, CPPED1, RASGRF1, KCNK6, ARPP21, TBX1, GDNF, ADK, RASD2, CCHCR1, LYPD5, TBX2, CDH1, MBL2, LY6G5C, PSMB8, ZNF418, PEX5L, OR2T11, LAT2, SDCCAG8, SLC15A1, XAF1, DBX2, HIF3A, PAX9, LY75, FAM217B, ARVCF, SLC10A7, GUCY1A1, CBLN1, SEL1L2, EIF5A, DYDC2, CAND2, SNX32, SLITRK3, ENO1, SULT4A1, FGFR2, IFI16, MAGI2, CDC42BPB, LGALS8, BCL2L2-PABPN1, H2AC4, SCUBE2, MYO10, NES, LGR6, ZNF625, BCL2L2, ADAMTS18, PON2, TRIP10, TBX15, ANKRD13C, SYT6, IRF4, CYP26B1, CEP126, FLI1, PWWP2A, GSDMD, ZDHHC1, NID1, RIPPLY2, SMIM21, CABCOCO1, SYT10, PCDHAC1, TRANK1, SLC37A2, TPRG1L, DYNLRB2, PDZD7, CELF4, AQP9, ADAM18, S100A13, TWIST1, FXYD7, ACP6, CDKL2, ZNF671, DNTTIP2, HAS3, RBM24, HSPA1A, MRPS18B, FBXL12, CFAP276, DHX34, SMTNL2, TMEM176B, IFNG, ASB3, TMEM108, ZNF331, TIMM44, EMX2, KLK12, TFCP2L1, CSRP3, GALM, NPBWR1, UBL3, MKX, ZSCAN18, GFRA2, SOX9, CCND2, DIPK1C, PTGDR, HTR2A, TOX, TACR3
